Paper: PMC5437520
Source: Rummagene, which extracts columns of genes from supplementary tables. Genes are given as human symbols even where the study used another organism, and not in the table's order.

Column: 12885_2017_Article_3342.nxml--Gene_Symbol
Caption: our RNA-seq data set following the elimination of DEGs determining the liver background. Thus, **3**  Overview of the most relevant genes associated with metastasis during liver colonisation (FDR < 5%)MMP7KRT20WIF1MMP9CXCR4MMP2EPHB2CXCR2CDH11AXIN2ITGB3MMP13GPNMBSNAI1PLAURMMP3ITGA6MMP10SSTR2JUNFZD2CCL7NR4A3RORBCDKN2AMMP11ETV4LEF1CASP3FN1BCL9DKK2
Genes (32): GPNMB, EPHB2, FZD2, SNAI1, AXIN2, SSTR2, CASP3, CXCR2, CXCR4, RORB, FN1, MMP9, NR4A3, CDH11, CDKN2A, CCL7, ITGA6, MMP3, KRT20, WIF1, MMP10, MMP7, BCL9, MMP13, LEF1, MMP2, DKK2, JUN, MMP11, PLAUR, ITGB3, ETV4
